Paper: PMC8052856
Source: Rummagene, which extracts columns of genes from supplementary tables. Genes are given as human symbols even where the study used another organism, and not in the table's order.

Column: 12885_2021_Article_8163.nxml--Category
Caption: top one cellular component and molecular function were acquired, and we listed the top **1**  The top 10 overlapping co-expression genes and the corresponding functions in the top two significant GO/KEGG pathwaysKEGG_PATHWAY hsa04060: Cytokine-cytokine receptor interactionCCL5CXCR3LTBCD27OthersKEGG_PATHWAY hsa04514: Cell adhesion molecules (CAMs)CD4CD2ITGB2ITGALGOTERM_BP_DIRECT GO:0007165 ~ signal transductionRASAL3TYROBPDOK2ARHGAP9GOTERM_BP_DIRECT GO:0006955 ~ immune responseCST7WASVAV1GOTERM_CC_DIRECT GO:0005886 ~ plasma membranePECAM1CORO1AGOTERM_MF_DIRECT GO:0005515 ~ protein bindingTNFAIP8L2SPI1
Genes (19): LTB, WAS, ARHGAP9, CXCR3, ITGB2, CD2, TIPE2, PECAM1, CD27, RASAL3, VAV1, CST7, CCL5, SPI1, TYROBP, CORO1A, ITGAL, CD4, DOK2
